Paper: PMC12167203
Gene lists read by software from the paper's tables and supplementary files (Rummagene). Names were converted to human gene symbols, whatever the organism studied; row order is not kept.

Column: 10815_2025_3457_MOESM3_ESM.xlsx-Foglio1-ECM-receptor_interaction
Genes (12): TNC, ITGB1, ITGA6, ITGB8, COL4A1, COL4A2, THBS2, COL5A1, COL3A1, LAMC1, COL6A3, THBS1

Column: 10815_2025_3457_MOESM3_ESM.xlsx-Foglio1-FoxO_signaling_pathway
Genes (38): PLK1, CCND2, SETD7, CCND1, BCL2L11, IGF1R, STAT3, IRS2, STK4, PLK2, RBL2, NLK, IRS4, STK11, MAPK8, TGFBR2, IRS1, CDKN1A, SOS1, KRAS, SGK3, SIRT1, CDKN1B, PRKAA1, CCNG2, CSNK1E, AKT3, IKBKB, SMAD3, PRKAB2, SMAD4, BRAF, CCNB1, PIK3R1, NRAS, SOD2, MAPK1, MDM2

Column: 10815_2025_3457_MOESM3_ESM.xlsx-Foglio1-Pathways_in_cancer
Genes (60): RB1, RAC1, APPL1, EGLN1, RHOA, CDKN1B, MDM2, CCND1, FZD3, SOS1, RASSF5, EGLN3, SMAD3, GNAI3, BRAF, ROCK2, HSP90AA1, STAT3, E2F1, IKBKB, CRK, LAMC1, E2F3, STK4, ARNT, ETS1, COL4A2, JAK1, TGFBR2, FOS, ITGB1, CBL, MAPK1, TPM3, EPAS1, ITGA6, SMAD4, TRAF2, LEF1, PTGS2, MAPK8, COL4A1, NRAS, MSH2, RELA, AKT3, TCF7L1, PDGFRA, CTNNB1, CXCL8, HIF1A, IGF1R, KRAS, RUNX1, CXCR4, PIK3R1, TRAF5, HSP90B1, CDKN1A, VEGFA

Column: 10815_2025_3457_MOESM3_ESM.xlsx-Foglio1-Hippo_signaling_pathway
Genes (24): FZD3, BMPR2, YAP1, LATS2, CTNNB1, MOB1A, AJUBA, PARD6B, PPP2R1A, CCND1, CCND2, CSNK1E, YWHAB, PPP2R2A, DLG2, CCN2, TCF7L1, MOB1B, LEF1, FRMD6, SMAD3, LATS1, TGFBR2, SMAD4

Column: 10815_2025_3457_MOESM3_ESM.xlsx-Foglio1-TGF-beta_signaling_pathway
Genes (13): SMAD4, TGFBR2, ZFYVE9, SMAD5, SMAD3, MAPK1, THBS1, RHOA, PPP2R1A, BAMBI, BMPR2, ZFYVE16, CUL1

Column: 10815_2025_3457_MOESM3_ESM.xlsx-Foglio1-Endometrial_cancer
Genes (11): NRAS, AKT3, SOS1, PIK3R1, CTNNB1, BRAF, TCF7L1, LEF1, KRAS, MAPK1, CCND1

Column: 10815_2025_3457_MOESM3_ESM.xlsx-Foglio1-mTOR_signaling_pathway
Genes (15): RRAGD, STK11, HIF1A, BRAF, RPS6, AKT3, VEGFA, RPS6KA2, ULK1, RPS6KA3, MAPK1, PIK3R1, PRKAA1, IRS1, IKBKB

Column: 10815_2025_3457_MOESM3_ESM.xlsx-Foglio1-Cell_cycle
Genes (23): YWHAB, CUL1, PCNA, E2F1, ANAPC13, MCM6, RB1, PRKDC, WEE1, CDKN2C, CDKN1B, SMAD3, RBL2, PLK1, CCND1, MDM2, SMAD4, CDKN1A, STAG2, CHEK1, CCND2, CCNB1, E2F3

Column: 10815_2025_3457_MOESM4_ESM.docx-0-All_TF
Genes (29): E2F1, GABPA, NRF1, TEAD4, ESR1, MAX, STAT3, SOX2, CREB1, OTX2, BRD3, ZNF143, AR, ERG, CEBPB, EGR1, NANOG, SP1, MYC, FOXA1, LEF1, SUMO2, E2F6, POU5F1, HIF1A, EP300, EOMES, CTNNB1, GTF2I
